Paper: PMC13189410
Source: Rummagene, which extracts columns of genes from supplementary tables. Genes are given as human symbols even where the study used another organism, and not in the table's order.

Column: pone.0349687.s001.xlsx-Fig_2D-Figure_2D_Supplementary_Heatmap_clustering_analysis_of_top_50_DEGs_in_H1N1
Genes (816): SEC24D, ZBTB45, POLE4, VPS33A, MATR3, ZNF529, RGS1, RNF44, ZMYM6, TNFRSF8, MRPL54, KIAA0408, NELL2, ARMCX3, MAGED2, ATAD1, ATP5F1D, NSFL1C, SLC26A8, TSHZ2, TNFRSF25, HIBCH, HMGB2, ERF, DNM2, CSF2RA, RNH1, BPHL, TLR6, MAP2K2, AZIN1, NUTF2, TEDC1, LGALS9B, CLC, PPP2R2B, ARSK, ARB2A, DEFA4, CNOT7, MPDU1, KNSTRN, SPG21, TJP3, CHST11, TLR5, RBM11, MED6, C2orf42, POLH, ALKBH5, CELF6, CHFR, SEC61A1, AGPAT3, PPP1R15A, TCEAL8, SLC1A4, DYRK1A, ZCRB1, UBL7, NBPF12, UBASH3B, PHKB, TXNDC17, PGAM1, MIMS1, ADCY7, PTPN23, INPP4A, ATP5PF, UGCG, KBTBD6, TCN1, CCR3, WBP1L, BASP1, TESK2, POLR2J, BRAF, ECH1, TOE1, ARHGAP25, TMF1, COX19, FIBP, PLAU, DNAJC10, UNC93B1, MTMR2, BOLA2, FAM89A, PEX5, CEACAM4, ABT1, APEX1, RFXAP, TSPYL2, TIMM9, SAR1A, LRBA, FCHO1, THRA, CCDC69, SCMH1, ZNF358, CAMP, KCNMB1, NIBAN2, SECTM1, ADNP, SLC2A1, SARS2, CLP1, MCOLN2, TEKT1, DYNLRB1, GALT, FLOT1, TTC17, HSPA1B, ABCG1, TRIP11, CORO1B, IFI44L, ABHD5, HLA-DOA, MRPL43, RSAD2, GLT1D1, CCT3, AAMP, BCL11A, RETN, RAX2, SH3KBP1, RAB31, CDC14A, UAP1L1, EIF2AK2, TASOR, NUP43, SNAP29, CRTC2, SLIRP, PI4KA, LCP2, SMC1A, MTMR14, AZU1, ORAI2, PIGF, HSPA1L, BCL2L1, PFKFB3, ZBTB7A, SNX29, OTP, GET3, FCGR1A, CCDC59, RABL3, CCZ1, IGSF6, ANAPC1, PPP2R3A, ADCY9, ELL2, NMT2, MPO, LEFTY1, CBX7, CLCN3, TMEM120A, IRAK3, OAS1, IFTAP, MAP2K6, KDM4C, GPR183, RBBP4, GOT1, RPS6KA3, TSEN54, MMP9, PSMG1, KDM6A, IDO1, DNAJC3, MVD, FGFR1OP2, DLK2, BTF3, MKNK2, PTPRE, ZNF502, ZNF224, NPSR1, RPS16, KLRF1, MBTPS1, SMN1, DDIT4, CUL3, FAM219B, XPO4, PDSS2, ING1, ADAT1, DNAJA3, STK24, LGALS3BP, MBNL2, LAMTOR3, CREBL2, PTPRC, CASP6, RGL1, ZBTB25, PCYT2, ABCC5, DUSP23, SIGLEC5, P3H4, PSMC6, IP6K1, CYTH4, HLA-DQB1, NUP160, SUCLA2, NAMPT, STARD3, TRIM27, IBA57, GOSR2, ATP11B, CBR3, SEC23B, ELF4, CTSG, RDH13, NUCB2, PTBP1, UBIAD1, ARPC3, TRIM32, CFH, CHD1, HLA-G, DESI2, CCM2, CD1C, ATP1B1, SNRPN, SOCS6, KLRG1, IGSF9B, RFC2, PRPF6, MCTP1, CNNM3, HMGN1, AKIRIN1, KLF7, MICOS10, WASHC1, DHX9, C15orf40, ARRDC4, ZNG1E, DEFA1B, RPS3A, ZNF589, ABHD17B, ATP1B3, ZER1, PRRG4, SAMD3, RIOK2, RPL27, TFDP1, TXNRD2, CRIP1, AK2, IL21R, PEX19, GNG10, UBXN6, PRDM1, ARSA, COL17A1, THAP6, RNASE3, DENND6B, SFMBT2, SH3RF1, RAB2A, DGKA, PDHX, GALK2, DSCAM, TVP23B, TCF20, SCAF4, KRTCAP2, HERC6, ORMDL3, ZMYND8, ZNF254, ZFAND2B, RARA, FCGR2B, MCEMP1, COPS2, PDE12, SLC25A26, GBGT1, ACAA2, DEPDC5, PRPF40A, SP140L, ANKRD12, H2AC18, CEACAM8, AGPAT5, NBEAL2, CSTF2, MRE11, KCNK13, RNASE2, USP39, SIGLEC10, HMGCR, RBIS, RANGAP1, KHNYN, LIMK2, TMCC2, TRIM6, ZYG11B, ADRA2A, ATP6V1C1, RANBP2, PAK2, C19orf25, CDK5RAP3, CLK1, DHX40, GTF3A, ABLIM3, NGRN, SCYL3, DPM1, EHD1, MEGF9, RPN1, SAXO6, SERPINE2, POLD1, WHR1, CDC20, PGLYRP1, ST6GALNAC2, SAE1, BANK1, SPPL3, SRSF11, CRAMP1, CCDC167, ARRDC1, ACSS3, CPT1B, MAP3K10, MAGEH1, SNURF, OSGEPL1, CLCF1, P2RY6, WDR4, RPL17, METTL3, TASL, DIAPH1, TSPAN3, MRPS31, EXOSC5, PPP1R10, RNF138, MAP3K11, CWF19L1, NEK6, KDM2B, SHMT2, TMT1A, MRPS18C, SLC22A17, C1orf198, AIM2, PPP1R14B, RPF1, RFC5, ZBTB24, LZIC, PPP4R3B, MVB12B, DUSP5, EFEMP2, HPS5, ATP6V1G2, CD151, C5orf34, ZFYVE16, NTN3, ELANE, SPRTN, OAT, CPSF1, ANK3, PIGO, COP1, CDC42EP2, ATP5MJ, ZMYM3, SFXN4, SPATA7, MSN, CDH24, PDE6B, SLC38A2, ZNF248, PAAF1, NR3C2, KLRB1, PLAAT1, COX6C, SLC35A3, GFM1, PIK3AP1, JADE1, CPAP, BAZ1A, RFNG, HIKESHI, ALDH4A1, PPP6R2, METTL22, ZNF304, ACTR3, KIAA0319, MGLL, MRTFA, MRPS21, TRMT13, KCTD9, BTK, TBC1D13, MLEC, LACTB2, MYLIP, TEX10, KIAA0319L, ZNF326, NME2, GPR141, MUC6, RHEB, ZC3H18, MDH1, SAAL1, TRAPPC13, DEFA3, CHKB, FGFR3, SZT2, C1orf216, ISY1, CLDN14, DNMT3A, RGCC, BRPF3, CCNDBP1, MTHFD2L, ATRIP, RELL2, MRPS22, ZZZ3, MANSC1, ZMAT3, FZD2, IL10RA, HMOX2, ZBTB34, WTAP, LAMP2, PHF14, RALGPS2, MEF2A, KIF1B, GLIPR2, INTS4, TNPO2, CAV2, SERF1B, DCTN2, CRLF3, GNAQ, ZDHHC19, DAGLB, ACOT9, ASPSCR1, FAM156A, ANKRD34B, LIN37, WDR91, CDAN1, NOTCH2NLA, CBFA2T3, ROCK2, ATP2A2, MPHOSPH10, PES1, CLEC12B, NKIRAS2, ERP27, PARD6A, CHKA, RPS6KC1, FIS1, TPM4, CCDC34, BPI, PLAC8, MC1R, MMRN1, NDUFAF4, PTPRN, FLCN, CFP, LDAH, GON4L, SMC6, SSH1, LSS, B4GALT4, HES4, SLC41A1, KLHL18, KCNJ15, GARRE1, WWP2, USP9X, SPOCK2, SLCO3A1, LSP1, DEF8, CDC5L, TRRAP, ZC3H6, ARG1, CDKN2C, SIRT6, POLR2J3, RPS6, ZNF428, EAPP, PAQR4, EIF4B, EPC2, KCTD5, PFKFB4, DAG1, HDHD5, MAGEL2, ZNF365, LARGE1, C2CD2, GTPBP8, CHMP2A, TRNT1, EZH2, CXorf65, TERF2IP, FKBP3, MSRB2, SULT1A1, CA1, HP, CD40LG, STMN1, HAPLN3, THAP12, OPA3, OSBPL2, ECD, ZHX1, METTL6, TRIP4, ANKRD16, REPS2, DNAAF10, PIAS2, DVL2, SAMD1, BACH2, FAM24B, TCP1, SPN, UCHL3, SPTBN1, INTS6, ZMPSTE24, DDB2, RPS27, ATP11C, IL4R, CD79A, PFDN6, ACTR5, LEPROT, ZMYM2, TNFSF14, ATP5MC2, ELAPOR2, MYCBP, DEFA1, APAF1, C6orf62, FAM193B, RIN1, FCER1A, TXN2, NTPCR, CSNK1G3, POLR2C, SYF2, LRRC58, PAN2, GFRA2, PARM1, E2F6, LENG8, DEAF1, FAM86B1, MTMR9, SCAMP2, STX3, FLVCR1, GLUL, TIMCC, THAP7, ARRDC2, MEX3C, KLF10, RCN2, FANCI, USP32, CNNM4, RBM14, RPL12, DTX3, ZNF24, TNFAIP1, ZNF799, WDR19, GSTM4, VPS13D, NATD1, TMEM175, MRPL30, ISG20, HBS1L, RBM34, CTIF, CPSF4, UTRN, TPST1, TIAM1, CHD4, NUDT1, DRG1, PER3, TMED2, NUBP2, ZSCAN18, RETREG2, TMUB2, RSPH9, LTF, HECTD3, FHOD1, GGA1, HNRNPH3, ELK1, FBXO4, RHOF, RRP7A, RPAP2, TUT4, HNRNPDL, STAB1, PLIN3, PDPK1, CAPNS1, COX4I1, CAMKK2, CEACAM6, IFITM3, EEF1AKMT2, PBRM1, MPHOSPH9, GNB2, VAV3, MDP1, WLS, CAPG, CCDC125, LRCH4, APH1A, ZMYND12, IFI27, GALNT11, RNF181, STAU1, ZNF831, SETD5, GID4, CDK5RAP2, FN3KRP, POLR2K, CNEP1R1, MED8, CASZ1, KLC1, TGOLN2, DET1, ENPP5, ABR, ACO2, RP2, YTHDF3, TMEM14C, LTAP1, AHCY, TOM1L2, ATP9B, ITGB2, HILPDA, RUFY1, SRM, CARD19, RAD54L, TAF12, SLC46A3, ALG11, SKAP2, ACSL3, SLC43A3, WDR54, HSPA6, PPM1M, YBEY, TBC1D7, RASA3, SLC39A10, RYK, PITPNM1, DVL1, POGZ, ERMARD, PRPF38A, ZNF197, GRB10, BROX, CLEC10A, ARAF, DUS1L, BCKDHB, RPS6KA5, POPDC2, MMP8, HIGD1A, H2BC11, GTF2E1, RIOK1, H3-3A, LILRA3, RIT1, LRPAP1, LCN2, PCGF6, ZNF573, NDUFB8, KMT5A, LRIG2, CDK2, CCDC85B, PRR5, FBXO32, TLR8, ASB13, LMBRD1, CASK, CAMTA1, BAG3, SUCLG2, ELP4, LBH, HIC2, APEX2, DNAJB14, LDAF1, LIG3, RPS24, SRPK2, RUVBL1, ZC3H8

Column: pone.0349687.s001.xlsx-Fig_4C-Unnamed_1
Genes (881): CRYZ, ZNF573, MLLT6, RIC8B, SPATS2, LRRC58, TNFRSF12A, LCOR, PHKB, SLC46A3, MIMS1, ZRANB2, DGCR8, MRTFA, PROCR, TNFRSF10A, OGA, STK24, CDT1, TMEM106C, ARRDC1, OGFRL1, LAMTOR3, NMT2, GPHN, STK3, DNAJA3, SP140L, IBA57, RASA3, LDAH, PPP2R2B, TTC17, MSRB3, AKAP11, ZBED5, ECH1, HLA-DRB5, DNMT3A, OXSM, MAGED2, MOB3B, CNOT1, TGFBI, H2AC18, UBR2, NDC80, PCSK6, TMEM138, PPP1R16B, SNAP29, ACKR1, ATP5PF, PKD1, SLC1A4, SLC43A3, EPHA1, LRBA, UBE2I, POLR3F, PIGO, KMT5A, SH3BP5L, TERF2IP, TMF1, ZSCAN18, COMMD3, MAP3K11, ATRIP, GRB10, CLCN2, FLVCR1, NAAA, TSPAN3, DNAJC7, SSU72, H3-3A, TRPC1, DNM2, C16orf54, LYRM2, TRMT13, PDSS2, PLA2G6, EFNA4, SGMS2, HADH, DYRK1A, HSBP1, CPT1B, GCNT1, PFDN6, NBPF3, NUP98, FAM193A, AIFM1, FBXO32, NEUROG2, RITA1, ZNF624, KIAA0319L, CMC1, TP53I13, TRAPPC2, RBM24, SLC75A1, CHN1, EXOC6, MBTPS1, GLIPR2, LACTB2, MRPL43, DET1, PIK3R1, PPP4R3B, TEDC1, ABR, CYP2S1, PTPN12, CWC15, ZNF224, SPOCK2, TRIM35, UCP2, PPP1R15A, ZNF613, ATP11C, TUBB1, GSTM1, GRM2, PDZD8, SPTBN1, SIRT6, AGPAT3, TKTL1, ZMYM6, CD151, MED6, HFE, FCGRT, PSMA1, KLRG1, MDH1, HSPA1B, RIOK2, RFC2, ZNF792, SLC38A2, BATF2, UBE2D2, SLCO3A1, CNOT7, C6orf62, ANKRD49, SKP2, KLF1, HCST, BLOC1S4, TPRG1L, SELENOM, HIBCH, RASSF5, KNSTRN, ATAD1, GOT1, COMMD2, USP32, NME8, CA1, RBM11, ITGB2, EPB41, ZNF365, LENG8, METTL3, OPA3, ARRDC4, CD82, GPSM3, ERF, ZFYVE16, ZMYND8, SCAF4, DTX3, LUZP1, DGKA, TRAPPC13, HBS1L, KLF3, BPTF, TLR6, NCOA6, TIMCC, NDUFA7, SPN, VAMP4, ZNF93, RUFY1, ADORA2B, LYPD6B, MFN2, IRAK3, LCP2, POGZ, DAGLB, C9orf72, GTF3A, FN3KRP, C1orf52, STOML2, RTN3, FAM156A, SPTLC1, LRRC20, SFXN4, RETREG2, SFMBT2, PER3, ZFP69, USP15, XPO4, ZMYM3, SEC23IP, CFP, LYST, NUCB2, RPS14, TIMM9, MANSC1, FHIP1B, ITGA11, TOP2A, CAPRIN2, DIAPH1, EZH2, ZNF324B, ARMCX3, SMAD5, FAM174C, MED4, MTX1, FAM219B, CAPNS1, IRF8, THAP7, MAGEL2, SLC41A1, P4HTM, POGLUT3, NTN3, PLAC8, IFRD1, RNF181, PTPRN, KPNA4, FAM86B1, TICAM2, CBR3, RFXAP, TKFC, WASHC1, DAG1, ADCK1, CDK5RAP2, GNG10, FBXL15, RDH13, CHKB, MPHOSPH9, ETFA, AMY2B, SERPINE2, KCNN4, MANBAL, DYNLT1, SLC26A8, HNRNPAB, EXOSC10, EEF1A1, USPL1, NAMPT, FBXO7, SPRTN, DERL3, MEX3C, CCM2, RPSA, CAPZA2, PLAAT3, PCGF6, ZBTB20, IP6K1, ATP1B3, MAP7, CA5B, TEX10, TFIP11, CDC20, NEK3, TMCC1, DGCR6, PHF2, EIF4H, CD69, ZBTB25, SREBF1, SOWAHC, IFIT3, ABCB10, XKR8, FANCI, ELP4, HNRNPDL, IL4R, MRPS15, TXN, GTF2E1, BATF, PES1, SNIP1, SAMD1, RRP7A, ZNG1E, RPL12, THUMPD3, BRIX1, MPV17, NUP35, IGSF6, WSB1, SPATA2L, ZNF419, CDCA4, PSMG1, ZNF155, SON, CDC42EP2, ADCY3, WDR91, KCTD5, MLEC, PPM1M, MRPL54, WHR1, GNPDA2, ALCAM, HBA2, C1QTNF1, H4C4, PPP1R10, NKIRAS2, DENND4C, ZBTB33, ERMARD, RPS24, CLYBL, CASZ1, PIGU, EFR3A, CCNDBP1, ABLIM3, RALGPS2, USO1, LPIN2, FBXW4, BOLA2, PSENEN, TNFSF12, PPP6R2, ZBTB34, SRP54, ELF4, RIN1, GSTM4, RPS6KB1, APEX2, SDC4, VWA8, ZNF502, C14orf132, YBEY, SLC22A1, CBX6, KLHL12, DHX58, TMEM191B, CSTA, RAP1GDS1, MBIP, ZMPSTE24, CIMIP4, USP9X, LRP8, NTPCR, NUDT14, FCN1, TRMT61A, TRMT1L, TRIM10, POLR2J, CHEK1, PPP1R9B, THRAP3, GAPDH, CD40LG, SCYL3, RELL2, SPG21, RPS28, MPHOSPH10, TNFRSF8, SERPINB8, SULF2, AK2, TXNRD2, KCNMB1, PLXNA3, CD44, RNF149, EFR3B, UTRN, CCR9, DLD, RPS6KC1, ASB13, TSPAN31, SPPL3, SPNS3, PITPNM1, COQ10A, CLIC4, FBXO4, VAPB, CSNK1G3, PHPT1, RGS19, POMC, PTPRE, OPLAH, TAF15, PLA2G4B, PTBP1, F2R, INPP4A, MUC6, STBD1, ANKRD20A1, RIOK1, OMA1, BRD9, CEP19, DNAJC3, DNAJC10, MED24, LGALS3BP, HEATR3, DPM1, STAB1, PRPS1, PPP2R3A, ADAM12, CDC5L, COL17A1, ELK1, HPS5, ZNF24, RAB31, CLEC9A, C2CD2, KHNYN, CWF19L1, RPP38, MAT2B, NSFL1C, CST7, IGIP, RGCC, LRRC42, CREBL2, IL10RA, B2M, RIOX2, SLC25A19, SCAMP2, RTKN2, COIL, PPT1, ZNF254, PLEKHA1, DDB2, VSIG4, RPAP2, LPP, SIGLEC5, EVI2A, ZBTB45, COG5, MVD, PROCA1, ANO6, MAP3K10, GPC2, SLA2, TESK2, CBX7, LRIG2, MAPK3, MAU2, TNPO2, ANK1, ORAI2, LEFTY1, TNFSF14, ALKBH5, ATXN2L, NKAP, FOS, CXCL8, PRDM1, ARB2A, SERTAD2, AUP1, NFYB, B4GALT7, ZBTB7A, CPAP, UBL7, ELF1, RGL1, PRRG4, BCKDK, HBE1, PHF14, LRCH4, PLD3, RPS6, GFRA2, TUT4, TRIM11, TMX4, MPDU1, STOM, ADORA3, NCOA1, MMRN1, SLC1A7, GPER1, SAAL1, FASTK, GOSR2, CHCHD1, GMCL1, CASP6, TRIM32, COL8A2, TSPO2, FAF2, ZFAND2B, RPS3A, LSM6, TSPO, EPC2, TAF12, OSBPL2, TSPYL2, RHOF, AKR7A2, ZNF679, NUTF2, TCEAL8, THRA, SLIRP, MRPL22, MTREX, MGLL, YTHDC1, L3HYPDH, EXOSC5, LMBRD1, GRK6, SLC39A10, DNAJB14, SMC1A, FAM89A, ISY1, HEMGN, CSTF2, HUS1, BRAF, FAM24B, SRSF11, CCDC125, HLA-DQB1, PAK2, ERGIC1, RBM15, NFATC1, SCOC, PPM1D, RNASEL, IER5L, FITM1, CYP51A1, H4C12, PCBD2, ECD, PTGS1, TMED10, GSDME, ZNF317, EIF4B, PDE6B, CCNT1, IDO2, PDHX, GOLGA8A, TBCD, ZNF283, AGO1, PEX5, IL15RA, CTRL, ZNF226, MRE11, PCYT2, MAD2L2, ATP5MC2, BDP1, THOC5, MRPS31, BCL2L1, BROX, EIF2B5, RPF1, MRPS30, TENT4A, INTS4, DYNLRB1, PTPN23, PNKD, SLC6A6, ADCY9, UBASH3B, LTBR, PEX19, EAPP, POC1B, GADD45G, BCL11A, ADNP, ATP2B4, ACO2, PBX2, P2RX5, TBC1D19, SLC25A13, STARD3, SFXN3, NIPA2, PAF1, EIF4A3, CCR1, ATF4, ITGA2, GBGT1, PDE12, SNX5, RSPH9, SLC25A4, HERC6, RHD, CUL1, ELAPOR2, IFNGR1, AQP3, RASSF1, APH1A, PPM1B, USP11, RAB1B, CHFR, CAPG, KDM6A, BANP, ZNHIT6, LSM7, SNRPF, FAIM, JMJD4, NPEPPS, GNB2, MRPS22, ABCC3, C1QBP, MAP2K2, HMG20B, MIER1, SNRPN, LIG3, EHD1, ANKRD13A, CEACAM4, DVL1, EPS15, ELMO1, ARHGAP9, USP22, NBEAL1, ZHX1, RAB2A, GTF2E2, CTR9, IPO13, CCDC69, CDA, MIA3, RHEB, DDX27, CTSZ, TRAPPC11, ABCC5, TXNDC17, RP2, DHX40, CLP1, DCTN2, MRPS18B, AZIN1, SRRD, GON4L, UBE2T, ZYG11B, RIT1, ANKRD13D, ATP5MJ, ZNF514, ATXN10, NFIB, CAV2, TUBB, FIS1, CLEC10A, CLEC12B, PIAS2, UNC119, ENPP5, RALY, PDK1, RPS16, PBRM1, LCP1, TOMM40, CARD19, CRIP1, PRPF40A, TXLNA, CRAMP1, DSCAM, NAA38, CCT3, TCF20, ABCG1, ATP11B, LBH, TMEM43, COX6C, WDR19, NCAPD3, NUP160, GGA1, ZNF337, PAAF1, HSPBP1, UBIAD1, ANXA11, DNAJA1, SH2D5, HMG20A, TNS3, DUSP14, HYAL2, CCDC167, CCZ1B, SLX1B, CCHCR1, CYTH4, PAXIP1, NOTCH2NLA, MVB12B, BIRC2, C15orf40, CCDC107, MSRB2, VWA5A, TRIP4, TMT1A, CCNG1, SLC38A11, MTMR3, RSBN1L, SLC22A17, SEPTIN4, BCKDHB, MICB, C3orf62, KIAA0586, STMN1, CEP135, ARPC3, UNC93B1, HAVCR2, CAMK2D, SMIM7, PFKFB4, DNAJC1, CORO1B, CAT, TRAPPC6B, MLYCD, CD1C, ATP5PB, ZNF485, SLC25A11, NIBAN2, ALPP, MINPP1, TCF7L2, CDYL, INSIG2, PSRC1, HIKESHI, XPNPEP1, C1orf216, TCEAL9, GALNT11, KMO, ESCO1, LTAP1, TEX30, DYRK4, NAA15, ZNF646, UBR7, MTHFD2L, TGS1, SYNE3, TCF7, CHMP3, MAOA, SPDYE1, PIP5K1C, SRI, MTA1, CDCA8, JKAMP, TEKT1, P2RY13, CENPB, KIR2DL4, ZFPM1, RPS6KA3, WDR4, MRPL13, SCIMP, BASP1, SLA, GPR141, POLD1, DCK, NAPA, ANKRD16, SFR1, PIK3CA, ZNF428, PALLD, PSG3, SPP1, MEMO1, FCRL5, MYO1F, LSS
